Paper: PMC3912072
Gene lists read by software from the paper's tables and supplementary files (Rummagene). Names were converted to human gene symbols, whatever the organism studied; row order is not kept.

Column: pone.0087850.s005.docx-0-List_of_promoters_positive_for_H3K4me2_me3_1
Caption: (**Table S2**)  A list of experimentally validated ChIP- sequencing data for genes regulated by H3K4me2,me3 in Human Mammary Epithelial Cells (HMEC). (DOCX)  Click here for additional data file
Genes (10): CDK1, DDIT3, ECT2, GADD45A, MCM3, MT1F, MT1X, PBK, SAT1, TOP2A

Column: pone.0087850.s004.docx-0-List_of_promoters_positive_for_HA-E2F1_1
Caption: (**Table S1**)  A list of experimentally validated ChIP- sequencing data for genes regulated by E2F1 transcription factor in MCF-7 breast cancer cells. (DOCX)  Click here for additional data file
Genes (32): CDC45, CDK1, CDK2, CDKN1A, DUSP1, DUT, E2F2, ECT2, H4C1, H4C11, H4C12, H4C2, H4C3, H4C4, H4C5, H4C6, H4C8, MCL1, MCM10, MCM3, MCM5, MCM6, MTHFD1, NRP1, PCLAF, POLA1, POLA2, SLC3A2, TOP2A, TP53INP1, TYMS, UNG
